Paper: PMC9706590
Source: Rummagene, which extracts columns of genes from supplementary tables. Genes are given as human symbols even where the study used another organism, and not in the table's order.

Column: thnov12p7760s1.pdf-1-Gene
Caption: Supplementary figures and tables 1-2  Click here for additional data file
Genes (7): BGLAP, CALCR, COL1A1, CTSK, GAPDH, RUNX2, TRAP
